Source: Rummagene, which extracts columns of genes from supplementary tables. Genes are given as human symbols even where the study used another organism, and not in the table's order.

Genes (16): DDX4, HLA-E, CD2, HLA-G, IDO1, BTLA, IL12B, GPR146, CXCL10, IDO2, SCARB1, TNFRSF8, HLA-DOB, B2M, CCL5, ANXA1
Column: Table1.DOCX-0-Genes
Caption: Click here for additional data file

Genes (16): CD14, IRF1, CD226, CD274, IFIT1, LAG3, SELP, TLR2, BST2, TNFRSF9, CD19, HLA-A, HLA-DMB, PLAT, HLA-DRB1, VSIR
Column: Table1.DOCX-0-Genes_1
Caption: Click here for additional data file

Genes (17): CCND1, OAS1, IDO1, PLA2G2D, HFE, IFIT3, TNFSF14, BLNK, HLA-C, AHR, CD8B, HAVCR2, TAP1, CD160, CD27, HLA-DPA1, PRF1
Column: Table1.DOCX-0-Genes_2
Caption: Click here for additional data file

Genes (11): CD28, IRF7, HLA-B, NOX1, LGMN, IDO2, CD244, IFIT3, ITGA2, CTLA4, CXCL10
Column: Table1.DOCX-0-Genes_3
Caption: Click here for additional data file

Genes (12): RETNLB, HLA-DRB5, PLA2G2A, ISG20, TBX21, CD274, HLA-DQB1, MX1, LAG3, CXCL13, CD40LG, PLAUR
Column: Table1.DOCX-0-Genes_4
Caption: Click here for additional data file

Genes (12): MX1, CTLA4, IFIT2, ICOS, HLA-DPB1, AIM2, HLA-DQB2, TIGIT, IFIT1, PDCD1, CD276, CXCL9
Column: Table1.DOCX-0-Genes_5
Caption: Click here for additional data file

Genes (12): TNFSF9, HAVCR2, CTLA4, SLAMF1, MX2, GNLY, MMP7, HLA-DQA1, IFITM3, TIRAP, ISG15, HLA-DRA
Column: Table1.DOCX-0-Genes_6
Caption: Click here for additional data file

Genes (11): TNFRSF18, ICAM1, RSAD2, LAG3, IL1RN, HLA-DQA2, CD80, OAS2, TIGIT, IL33, GZMB
Column: Table1.DOCX-0-Genes_7
Caption: Click here for additional data file

Genes (9): TNFRSF25, PTGES, TNFSF10, REL, LAIR1, HLA-A, IFNG, MX2, CD70
Column: Table1.DOCX-0-Genes_8
Caption: Click here for additional data file

Genes (8): HLA-DMA, TNFRSF4, IL12A, TNFRSF12A, CD44, HLA-F, TIGIT, CXCL9
Column: Table1.DOCX-0-Genes_9
Caption: Click here for additional data file

Genes (26): HSD17B11, FTMT, KLHL24, NFS1, GABPB1, RB1, MAPK1, SLC2A6, ABCC1, HAMP, PSAT1, TFR2, NOX4, ACO1, GPX2, PTGS2, LPIN1, MAPK8, NF2, SCP2, NNMT, RPL8, ATG16L1, TSC22D3, LAMP2, ATG5
Column: Table3.DOCX-0-ferroptosis_-related_genes
Caption: Click here for additional data file

Genes (27): DUSP1, RGS4, MAPK9, BMAL1, SLC38A1, DDIT3, HSPA5, HSPB1, TP53, MTDH, AURKA, PLIN4, HMGB1, SLC2A8, ATG7, TP63, BID, WIPI1, LURAP1L, AGPAT3, BNIP3, TRIB3, HSF1, NOX5, ISCU, IREB2, ZFP36
Column: Table3.DOCX-0-ferroptosis_-related_genes_1
Caption: Click here for additional data file

Genes (27): ACSL4, SLC7A5, NOS2, ZEB1, ZFP69B, IDH1, JDP2, GCLC, CHAC1, JUN, SETD1B, WIPI2, ACSL3, ACVR1B, SLC2A12, DUOX1, HELLS, PROM2, NFE2L2, OXSR1, ATP5MC3, CDKN1A, TNFAIP3, ULK1, HIC1, NCOA4, SLC1A5
Column: Table3.DOCX-0-ferroptosis_-related_genes_2
Caption: Click here for additional data file

Genes (26): STEAP3, NCF2, GLS2, TLR4, MAPK14, LPCAT3, TGFBR1, SCD, STMN1, OTUB1, ALOX12, SESN2, SQSTM1, SNX4, RIPK1, DUOX2, DPP4, CS, HERPUD1, CHMP5, CA9, FTL, SIRT1, SELENOS, ATP6V1G2, ATG3
Column: Table3.DOCX-0-ferroptosis_-related_genes_3
Caption: Click here for additional data file

Genes (28): G6PD, CDKN2A, DRD5, FADS2, GOT1, EMC2, NQO1, ALOX12B, TMBIM4, ATG4D, CHMP6, PRDX1, RRM2, VEGFA, MT3, FBXW7, ANGPTL7, ATF3, SLC1A4, ATG13, NRAS, XBP1, CD44, EIF2S1, MAFG, EPAS1, SLC2A14, ENPP2
Column: Table3.DOCX-0-ferroptosis_-related_genes_4
Caption: Click here for additional data file

Genes (27): DRD4, ULK2, ACSF2, SRC, SLC3A2, MUC1, UBC, PGD, PLIN2, PCK2, HAVCR1, GDF15, FH, PRKAA2, KRAS, CAPG, BECN1, EIF2AK4, IL33, ATM, SLC7A11, PEBP1, HILPDA, CARS1, CAV1, ALOX15, PANX1
Column: Table3.DOCX-0-ferroptosis_-related_genes_5
Caption: Click here for additional data file

Genes (28): AKR1C1, ALB, MT1G, IL6, HNF4A, ALOX15B, DNAJB6, ALOX5, STAT3, HIF1A, FTH1, TUBE1, BRD4, GCH1, MAP3K5, DDIT4, PRKAA1, HRAS, CISD2, SAT1, YY1AP1, TXNIP, SOCS1, MAP1LC3A, TFAP2C, CBS, VDAC2, NOX1
Column: Table3.DOCX-0-ferroptosis_-related_genes_6
Caption: Click here for additional data file

Genes (25): EGFR, SP1, KEAP1, SLC40A1, ATF4, TXNRD1, BACH1, SLC2A1, ARRDC3, GABARAPL2, TF, CDO1, NGB, EGLN2, IFNG, ELAVL1, PRDX6, PIK3CA, PML, AKR1C2, ALOXE3, CISD1, CXCL2, CYBB, VLDLR
Column: Table3.DOCX-0-ferroptosis_-related_genes_7
Caption: Click here for additional data file

Genes (26): AKR1C3, ASNS, ZNF419, ANO6, LONP1, GPT2, HMOX1, YWHAE, SRXN1, MYB, MAPK3, MIOX, SLC2A3, RELA, TFRC, HBA1, CEBPG, FLT3, FANCD2, AIFM2, NOX3, BAP1, GPX4, MTOR, PHKG2, GABARAPL1
Column: Table3.DOCX-0-ferroptosis_-related_genes_8
Caption: Click here for additional data file

Genes (29): GAA, FKBP1B, NRG1, RHEB, RAB5A, IKBKE, VMP1, ATG12, BAG3, AMBRA1, GRID1, CHMP2B, CANX, VAMP7, CASP8, BIRC6, EDEM1, DAPK1, TSC2, GAPDH, PRKCD, PEX14, NAMPT, LAMP2, HGS, ATG4C, MAPK8IP1, SIRT2, EIF4G1
Column: Table2.DOCX-0-Autophagy-related_genes_ARGs
Caption: Click here for additional data file

Genes (29): ERBB2, BAK1, MAPK9, DAPK2, ATG16L1, APOL1, PEX3, RPS6KB1, TMEM74, SPHK1, HIF1A, BNIP1, NRG2, CCL2, TUSC1, MAP1LC3A, GABARAP, GRID2, NBR1, VEGFA, EEF2, RAB7A, CHMP4B, PRKCQ, ATG4D, GNAI3, FOS, IL24, CAPN1
Column: Table2.DOCX-0-Autophagy-related_genes_ARGs_1
Caption: Click here for additional data file

Genes (29): CAPN10, PIK3C3, CLN3, MAP1LC3B, RUBCN, TNFSF10, FOXO1, PTEN, ATG5, CCR2, HSP90AB1, WDFY3, IRGM, BAX, ATG16L2, MBTPS2, NCKAP1, ARNT, RAC1, EEF2K, GABARAPL1, NRG3, ERN1, ULK1, BNIP3, RACK1, DDIT3, RPTOR, SPNS1
Column: Table2.DOCX-0-Autophagy-related_genes_ARGs_2
Caption: Click here for additional data file

Genes (29): RAF1, P4HB, CD46, ITGA3, CAPN2, SQSTM1, ATG7, PIK3R4, BNIP3L, TP53, ULK2, ATG13, NFE2L2, MAP1LC3C, BCL2, SAR1A, CTSB, EGFR, MLST8, HSPA5, ARSA, PTK6, GOPC, FOXO3, WDR45, GABARAPL2, DIRAS3, ATG2A, ERO1A
Column: Table2.DOCX-0-Autophagy-related_genes_ARGs_3
Caption: Click here for additional data file

Genes (29): RAB11A, ATG101, ITGA6, CTSD, GAA, TP53INP2, SERPINA1, RB1, WDR45B, ATG14, ATG9A, NFKB1, CDKN1A, BCL2L1, ATG2B, PRKN, GRID1, MAP2K7, EIF2AK2, DLC1, GAPDH, CAPNS1, HSPA8, ULK3, PINK1, ARSB, ST13, FADD, MTMR14
Column: Table2.DOCX-0-Autophagy-related_genes_ARGs_4
Caption: Click here for additional data file

Genes (28): ATG9B, RB1CC1, STK11, ATG3, DNAJB1, GABARAP, PARP1, NKX2-3, TP63, GRID2, SUPT20H, MTOR, EIF2AK3, RAB1A, CDKN1B, HSPB8, BECN1, ATF4, CTSL, WIPI1, CASP1, ITGB1, USP10, KIF5B, GNAI3, SESN2, MAPK1, PPP1R15A
Column: Table2.DOCX-0-Autophagy-related_genes_ARGs_5
Caption: Click here for additional data file

Genes (29): RACK1, UVRAG, PRKAB1, SH3GLB1, PEA15, MYC, CX3CL1, BID, IFNG, ATF6, EIF2S1, WIPI2, CASP3, KLHL24, ITGB4, TBK1, CDKN2A, DNAJB9, ATIC, FAS, NLRC4, RELA, CALCOCO2, GABARAPL1, ATG4A, TP73, HDAC1, MAPK3, RAB24
Column: Table2.DOCX-0-Autophagy-related_genes_ARGs_6
Caption: Click here for additional data file

Genes (29): RAB33B, GABARAPL2, CFLAR, SIRT1, ATG10, GOPC, CXCR4, PRKAR1A, CASP4, PELP1, IKBKB, ZFYVE1, NPC1, BIRC5, ATG4B, ITPR1, FKBP1A, BAG1, LAMP1, TM9SF1, DRAM1, VAMP3, TSC1, MAPK8, CAMKK2, HDAC6, NAF1, RGS19, EIF4EBP1
Column: Table2.DOCX-0-Autophagy-related_genes_ARGs_7
Caption: Click here for additional data file

Paper: PMC8898943
